Paper: PMC9408748
Gene lists read by software from the paper's tables and supplementary files (Rummagene). Names were converted to human gene symbols, whatever the organism studied; row order is not kept.

Column: ijms-23-08845.nxml--Gene_Symbol
Caption: of the beginning of 2022, 20 proteins of most specific exosomes can be identified (**Table 1**)  Most specific exosomal proteins due to ExoCarta data (as of July 2022)CD9PDCD6IPHSPA8GADPHACTBANXA2CD63SDCPBENO1HSP90AA1TSG101PKMLDHAEEF1A1YWHAZPGK1EEF2ALDOAHSP90AB1ANXA5
Genes (18): YWHAZ, ALDOA, ENO1, TSG101, PDCD6IP, ANXA5, ACTB, LDHA, EEF2, HSPA8, ANXA2, PGK1, CD63, PKM, HSP90AA1, EEF1A1, CD9, HSP90AB1
